Paper: PMC11598942
Source: Rummagene, which extracts columns of genes from supplementary tables. Genes are given as human symbols even where the study used another organism, and not in the table's order.

Column: vetsci-11-00543.nxml-Table_2-Primer_Name
Genes (6): CAT HMOX1 HSPA5 NQO1 SOD2 VIM

Column: vetsci-11-00543.nxml-Table_3-Gene
Genes (9): ACTB HSPA5 KRT1 KRT2 LMNA TPM1 TUBB4B VIL1 VIM
